Paper: PMC8633104
Gene lists read by software from the paper's tables and supplementary files (Rummagene). Names were converted to human gene symbols, whatever the organism studied; row order is not kept.

Column: Table2.xlsx-Sheet1-Unnamed_2
Caption: Click here for additional data file
Genes (475): AAMP AATF ACCSL ACSL4 ADA AFG3L2 AGO2 AKAP13 ALKAL2 AMIGO2 ANK1 ANKH ANKHD1 ANKRD17 AP1G1 APAF1 ARAP2 ARHGAP15 ARRDC4 ATF1 ATG101 ATG13 ATG5 ATG9A ATIC ATP11B ATP2C1 BCLAF1 BKGD BLOC1S5 BLTP1 BORCS7 BRIX1 BRWD1 BSCL2 BUD13 BZW2 C1orf52 CAAP1 CALHM2 CAMLG CAMTA2 CAPRIN1 CARS1 CARS2 CASP3 CASP8AP2 CCDC18 CCDC32 CCDC88A CCDC91 CCDC92 CCNH CCNJL CCNK CD96 CDC26 CDC40 CDC42BPA CDC42BPB CDC5L CDK16 CDK9 CDKL1 CDKN3 CEP170 CEP41 CFAP68 CGRRF1 CHD2 CHFR CHMP4B CHMP4C CHRAC1 CHRNA2 CLEC4A CLIC3 CLK4 CLN8 CLTC CNOT1 CNTRL COA8 COMMD10 COPB2 COPS2 COQ4 COQ5 CP CPEB2 CPEB4 CREB1 CRYZ CSE1L CSNK1G2 CTNND1 CTNS CYFIP1 DCAF5 DCAF6 DCTN4 DDRGK1 DDX17 DDX39A DDX41 DDX47 DEDD2 DENND1C DENND3 DERL1 DGCR2 DICER1 DNAJA2 DNAJC3 DNM2 DOCK10 DOCK2 DPF2 DPH6 DPP7 DPP8 DPY19L1 DRC8 DTD1 E2F3 ECHDC1 EFR3A EFTUD2 EIF2B5 EIF3E EIF4A2 ELAVL1 ELMO2 EMC8 EPB41 EPRS1 ERLEC1 ERMARD EXOC7 EXT2 FAM216A FAM228A FAM24B FARSB FASTK FBH1 FMR1 FOXP1 FUT8 FYRD1 G3BP1 GALNT2 GAPVD1 GBA2 GID8 GLCCI1 GLT8D1 GMCL1 GNGT2 GNL2 GOLGA5 GPCPD1 GPN3 GPR137 GRAMD1A GSS GSTT1 GTF2F2 GTF2H1 GUSB HAGH HARS1 HDAC2 HDAC8 HERC6 HEXIM2 HSD17B3 HSD17B4 HSPH1 IARS2 ICE1 IFI44 ING5 INO80C INPP5D INTS10 IRX3 ISG20 ITGB1BP1 JAK2 JARID2 JMJD1C KALRN KANSL3 KDM3A KDM5A KDM7A KIDINS220 KIF20B KIF3C KLC1 KLHL35 KLHL8 KMT2C KTN1 LARP7 LCMT1 LEF1 LIN54 LRRC8B LYAR MACF1 MAGOH MAGOHB MALT1 MAN2A2 MANBA MAP3K1 MAP4K2 MAP4K4 MBD1 MBD4 MBIP MCFD2 MCM2 MED29 MED6 MEF2A MEIS1 METTL17 METTL5 MFSD6 MGST2 MIA3 MICALL2 MIF4GD MINDY3 MINK1 MITF MLLT10 MRPL3 MRPL30 MRPL32 MRPL52 MSRB2 MTF2 MTMR10 MTMR2 MTRR MYCBP2 NASP NBN NCKAP1 NDEL1 NDRG3 NDST1 NEDD1 NFATC1 NFYC NHEJ1 NHLRC2 NIF3L1 NIPA1 NIPAL3 NME7 NMT1 NNT NOP16 NPRL2 NRBF2 NSMAF NSMCE1 NUP107 OPN3 ORC3 OSTM1 PAM PAPSS1 PAPSS2 PARD3 PARP11 PARP6 PARP8 PBRM1 PBX3 PCNA PCNT PCYT1B PDCD10 PDE2A PDLIM5 PDS5A PFKL PFKP PGM1 PHGDH PIAS4 PIGB PIGF PIGP PIM3 PKN1 PLOD2 PLPBP PLSCR3 POGK POLK POLR1F POLR2H PPM1B PPP1R12A PPP3CC PPP4R1 PPP6R3 PRDX4 PRKAG1 PRKCQ PRKCSH PRKG1 PRPF8 PSMA4 PSMB6 PSMD3 PTEN PTK7 PTPN1 PTPN18 PTPN4 PTRHD1 PUM1 PWP1 PXDC1 QKI RAB22A RAB3GAP1 RAB8B RABGGTB RALBP1 RALGPS2 RANBP9 RARS2 RB1 RBBP6 RC3H2 REEP3 RELL2 RFC2 RHBDD2 RHCE RIOK1 RMND5A RMND5B RNF25 ROCK2 RP9 RPAP2 RPAP3 RPIA RPL14 RPS6KA3 RRP36 RSPRY1 RUVBL1 SACM1L SAFB SAR1B SCAF4 SCRN2 SDCCAG8 SEC23A SEC23B SERPINE2 SH3TC2 SLC2A11 SLC37A1 SLC38A6 SLC9A9 SLFN5 SMARCA4 SMTN SMYD3 SNRNP27 SNUPN SNX4 SOS2 SPATS2 SPECC1L SPIDR SRC SRRM2 SS18 ST3GAL4 ST3GAL6 ST8SIA4 STARD3 STAT3 STAT4 STAT5B STAU1 STIM1 STK10 STN1 SUCO SUGT1 SUPT6H SWI5 SYNE2 TAL1 TANGO2 TBC1D23 TBL1XR1 TCF25 TCF4 TEP1 TFIP11 TGS1 THOC2 THOC6 TMC8 TMED1 TMEM11 TMEM131L TMEM165 TMEM63A TNIK TNS3 TOM1L1 TOMM6 TOP2A TPD52 TRAPPC2L TRNT1 TSEN34 TSPAN9 TUBGCP4 TUSC2 U2AF1L4 UBASH3B UBR5 UBTF UCHL5 UHRF2 UQCC2 USP16 USP25 USP4 USP7 USP9X USP9Y UTRN VAPA VPS35L VPS36 WBP11 WDR41 WIPI2 WNT11 WWC3 XPO7 XPOT XRN1 XRN2 XYLT2 YBEY YTHDC2 ZC3H13 ZC3H6 ZDHHC2 ZMPSTE24 ZMYM2 ZNF148 ZNF398 ZNF599 ZNF672 ZNRF2

Column: Table2.xlsx-Sheet1-Unnamed_3
Caption: Click here for additional data file
Genes (471): AAMP ACCSL ACSL4 ADA AFG3L2 AGO2 AKAP13 ALKAL2 AMIGO2 ANK1 ANKH ANKHD1 ANKRD17 AP1G1 APAF1 ARAP2 ARHGAP15 ARRDC4 ATF1 ATG101 ATG13 ATG5 ATG9A ATIC ATP11B ATP2C1 BCLAF1 BKGD BLOC1S5 BLTP1 BORCS7 BRIX1 BRWD1 BSCL2 BUD13 BZW2 C1orf52 CAAP1 CALHM2 CAMLG CAMTA2 CAPRIN1 CARS1 CARS2 CASP3 CASP8AP2 CCDC18 CCDC32 CCDC88A CCDC91 CCDC92 CCNH CCNJL CCNK CD96 CDC26 CDC40 CDC42BPA CDC5L CDK16 CDK9 CDKL1 CDKN3 CEP170 CEP41 CFAP68 CGRRF1 CHD2 CHFR CHMP4B CHMP4C CHRAC1 CHRNA2 CLEC4A CLIC3 CLK4 CLN8 CLTC CNOT1 CNTRL COMMD10 COPB2 COPS2 COQ4 COQ5 CP CPEB2 CPEB4 CREB1 CRYZ CSE1L CSNK1G2 CTNND1 CTNS DCAF5 DCAF6 DCTN4 DDRGK1 DDX17 DDX39A DDX41 DDX47 DEDD2 DENND1C DENND3 DERL1 DGCR2 DICER1 DNAJA2 DNAJC3 DNM2 DOCK10 DOCK2 DPF2 DPH6 DPP7 DPP8 DPY19L1 DRC8 DTD1 E2F3 ECHDC1 EFR3A EFTUD2 EIF2B5 EIF3E EIF4A2 ELAVL1 ELMO2 EMC8 EPB41 EPRS1 ERLEC1 ERMARD EXOC7 EXT2 FAM216A FAM228B FAM24B FARSB FASTK FBH1 FMR1 FOXP1 FUT8 FYRD1 G3BP1 GALNT2 GAPVD1 GBA2 GID8 GLCCI1 GLT8D1 GMCL1 GNGT2 GNL2 GOLGA5 GPCPD1 GPN3 GPR137 GSS GTF2F2 GTF2H1 GUSB HAGH HARS1 HDAC2 HDAC8 HERC6 HEXIM2 HSD17B3 HSD17B4 HSPH1 IARS2 ICE1 IFI44 ING5 INO80C INPP5D INTS10 IRX3 ISG20 ITGB1BP1 JAK2 JARID2 JMJD1C KALRN KANSL3 KDM3A KDM5A KDM7A KIDINS220 KIF20B KIF3C KLC1 KLHL35 KLHL8 KMT2C KTN1 LARP7 LCMT1 LEF1 LIN54 LRRC8B LYAR MACF1 MAGOH MAGOHB MALT1 MAN2A2 MANBA MAP3K1 MAP4K2 MAP4K4 MARCHF6 MBD1 MBD4 MBIP MCFD2 MCM2 MED29 MED6 MEF2A MEIS1 METTL17 METTL5 MFSD6 MGST2 MIA3 MICALL2 MIF4GD MINDY3 MINK1 MITF MLLT10 MRPL3 MRPL30 MRPL32 MRPL52 MSRB2 MTF2 MTMR10 MTMR2 MTRR MYCBP2 NASP NBN NCKAP1 NDEL1 NDRG3 NDST1 NEDD1 NFATC1 NFYC NHEJ1 NHLRC2 NIF3L1 NIPA1 NIPAL3 NME7 NMT1 NNT NOP16 NPRL2 NRBF2 NSMAF NSMCE1 NUP107 OPN3 ORC3 OSTM1 PALS2 PAM PAPSS1 PAPSS2 PARD3 PARP11 PARP6 PARP8 PBRM1 PBX3 PCNA PCNT PCYT1B PDCD10 PDE2A PDLIM5 PDS5A PFKL PFKP PGM1 PHGDH PIAS4 PIGB PIGF PIGP PIM3 PKN1 PLOD2 PLPBP PLSCR3 POGK POLK POLR1F POLR2H PPM1B PPP1R12A PPP3CC PPP4R1 PPP6R3 PRDX4 PRKAG1 PRKCQ PRKCSH PRKG1 PRPF8 PSMA4 PSMB6 PSMD3 PTEN PTK7 PTPN1 PTPN18 PTPN4 PTRHD1 PUM1 PWP1 PXDC1 QKI RAB22A RAB3GAP1 RAB8B RABGGTB RALBP1 RALGPS2 RANBP9 RARS2 RB1 RBBP6 RC3H2 REEP3 RELL2 RFC2 RHBDD2 RHCE RIOK1 RMND5A RMND5B RNF25 ROCK2 RP9 RPAP2 RPAP3 RPIA RPL14 RPS6KA3 RRP36 RSPRY1 RUVBL1 SACM1L SAFB SAR1B SCAF4 SCRN2 SDCCAG8 SEC23A SEC23B SERPINE2 SH3TC2 SLC2A11 SLC37A1 SLC38A6 SLC9A9 SLFN5 SMARCA4 SMTN SMYD3 SNRNP27 SNUPN SNX4 SOS2 SPATS2 SPECC1L SPIDR SRC SRRM2 SS18 ST3GAL4 ST3GAL6 ST8SIA4 STARD3 STAT3 STAT4 STAT5B STAU1 STIM1 STK10 STN1 SUCO SUGT1 SUPT6H SWI5 SYNE2 TAL1 TANGO2 TBC1D23 TBL1XR1 TCF25 TCF4 TEP1 TFIP11 TGS1 THOC2 THOC6 TMC8 TMED1 TMEM11 TMEM131L TMEM165 TMEM63A TNIK TNS3 TOM1L1 TOMM6 TOP2A TPD52 TRAPPC2L TRNT1 TSEN34 TSPAN9 TUBGCP4 TUSC2 U2AF1L4 UBASH3B UBR5 UBTF UCHL5 UHRF2 UQCC2 USP16 USP25 USP4 USP7 USP9X USP9Y UTRN VAPA VPS35L VPS36 WBP11 WDR41 WIPI2 WNT11 WWC3 XPO7 XPOT XRN1 XRN2 XYLT2 YBEY YTHDC2 ZC3H13 ZC3H6 ZDHHC2 ZMPSTE24 ZMYM2 ZNF148 ZNF398 ZNF599 ZNF672 ZNRF2

Column: Table1.xlsx-Sheet1-Table_S1_The_differentially_AS_evens_between_MS_and_control
Caption: Click here for additional data file
Genes (1505): AAGAB AAMDC AAMP AARSD1 AASDH AATF ABCA3 ABCA7 ABCB6 ABCC3 ACAT1 ACAT2 ACCS ACCSL ACD ACOT13 ACOT9 ACSL3 ACSL4 ACTA2 ACTL6A ACTR1A ACTR6 ACYP2 ADA ADAM17 ADAM28 ADAT2 ADGRE1 ADHFE1 ADPGK ADPRM AFAP1 AFDN AFG3L2 AGBL3 AGO2 AGPS AHCYL1 AIM2 AIP AK5 AKAP10 AKAP13 ALDH2 ALDOA ALKAL2 ALYREF AMIGO2 ANAPC11 ANAPC4 ANK1 ANKH ANKHD1 ANKRD11 ANKRD17 ANTKMT AOAH AOPEP AP1G1 AP2B1 AP3B1 AP3M1 AP5S1 APAF1 APBB1IP APEX1 APH1B APIP APLF APLP2 APOBEC3F APPL2 ARAF ARAP2 ARF6 ARFGAP2 ARHGAP15 ARHGAP25 ARHGEF3 ARID4A ARID4B ARIH2 ARL6IP4 ARMC1 ARMC3 ARNT ARPC1A ARRDC1 ARRDC4 ARSA ARV1 ASCC2 ASGR1 ASH2L ASPH ASRGL1 ASTE1 ATE1 ATF1 ATG101 ATG13 ATG4A ATG4C ATG5 ATG7 ATG9A ATIC ATM ATOSB ATP11B ATP13A4 ATP2C1 ATP9B ATRAID ATXN3 AURKAIP1 BABAM2 BAZ1B BBOF1 BCAP31 BCCIP BCKDHA BCKDK BCLAF1 BEND7 BEST3 BET1L BIRC6 BIVM BKGD BLNK BLOC1S5 BLTP1 BMP2K BOD1L1 BORCS7 BRD2 BRD4 BRD8 BRIX1 BRWD1 BSCL2 BTG3 BTLA BTN3A2 BTRC BUD13 BZW2 C1orf162 C1orf35 C1orf52 C21orf58 C2CD2L C2orf68 C4orf36 CA13 CAAP1 CACUL1 CALD1 CALHM2 CAMK1 CAMLG CAMTA2 CAND1 CAPN2 CAPN7 CAPRIN1 CARD8 CARS1 CARS2 CASP3 CASP8 CASP8AP2 CASP9 CBFB CBL CBR4 CBX5 CCAR1 CCDC107 CCDC14 CCDC146 CCDC159 CCDC18 CCDC186 CCDC32 CCDC88A CCDC91 CCDC92 CCNH CCNJL CCNK CCR7 CCS CD163 CD19 CD1C CD244 CD247 CD2AP CD4 CD40 CD46 CD72 CD96 CDA CDC26 CDC27 CDC37L1 CDC40 CDC42BPA CDC42BPB CDC5L CDK13 CDK16 CDK17 CDK5RAP2 CDK9 CDKL1 CDKN3 CEBPZ CELF1 CENPE CENPK CENPT CEP104 CEP112 CEP120 CEP128 CEP170 CEP192 CEP41 CEP78 CEP83 CEP85L CEP97 CEPT1 CFAP36 CFAP68 CFLAR CGAS CGRRF1 CHD1 CHD2 CHD4 CHFR CHKB CHMP2B CHMP4B CHMP4C CHORDC1 CHRAC1 CHRNA2 CHTOP CIDEB CKAP2 CLCN4 CLCN7 CLEC4A CLEC4E CLIC3 CLIP2 CLK4 CLN3 CLN8 CLSTN3 CLTC CMBL CMTM1 CNBP CNOT1 CNOT2 CNPPD1 CNTRL COA1 COA6 COA8 COG5 COMMD10 COP1 COPB2 COPG1 COPS2 COPS5 COPS7A COPZ2 COQ2 COQ4 COQ5 COX7A2 CP CPEB2 CPEB4 CPNE3 CPNE5 CPSF2 CPSF6 CR2 CREB1 CREBBP CREM CRYL1 CRYZ CRYZL1 CSE1L CSK CSNK1D CSNK1G2 CSRP1 CSTPP1 CTBP1 CTBS CTNNBL1 CTNND1 CTNS CTSC CUL1 CUL2 CUL4A CUL4B CUTC CUX1 CWF19L1 CXCL8 CXXC1 CYBB CYBC1 CYFIP1 CYP20A1 DARS1 DCAF5 DCAF6 DCAF7 DCAKD DCP1A DCP2 DCTN4 DCTN6 DDB1 DDB2 DDRGK1 DDX1 DDX10 DDX17 DDX21 DDX39A DDX41 DDX47 DDX50 DDX60 DEDD2 DELE1 DEMA1 DENND1C DENND3 DENND4A DENND4C DENND5A DERL1 DESI1 DGCR2 DGKG DHRS1 DHRS4L2 DHX15 DHX29 DHX36 DHX9 DIAPH2 DICER1 DIMT1 DIS3L DNAJA2 DNAJB12 DNAJB6 DNAJC1 DNAJC10 DNAJC2 DNAJC21 DNAJC3 DNAJC6 DNM2 DNMT1 DOCK10 DOCK2 DOK6 DPAGT1 DPF2 DPH3 DPH6 DPP7 DPP8 DPY19L1 DRAM2 DRC8 DRG1 DTD1 DTNBP1 DUS1L DYM DYNC1I2 DYNC1LI1 E2F3 EAF2 EBNA1BP2 EBP ECHDC1 ECPAS EDEM2 EEIG1 EFHC1 EFHC2 EFR3A EFTUD2 EHBP1 EHMT1 EIF2AK2 EIF2AK4 EIF2B1 EIF2B5 EIF3E EIF4A2 EIF4G1 EIF4G3 EIF5B ELAVL1 ELMO1 ELMO2 ELOC ELP2 ELP5 ELP6 EMC8 EMG1 EML4 EMSY ENO2 ENTPD5 EPB41 EPDR1 EPHX2 EPRS1 EPS15 EPS15L1 ERAP2 ERCC3 ERCC5 ERCC6 ERICH1 ERLEC1 ERMARD ERO1A ESF1 ESYT1 ESYT2 ETF1 ETFDH ETHE1 EVA1C EVI2A EVI5 EXOC7 EXOSC10 EXT2 F5 FADS1 FAM20B FAM216A FAM228A FAM24B FAM3A FANCL FARSB FASTK FASTKD2 FBH1 FBXO11 FBXO21 FBXO38 FBXO48 FBXW7 FCGR2A FCHO1 FCHSD2 FIG4 FKBP15 FMO5 FMR1 FNBP4 FNTB FOCAD FOS FOXN3 FOXP1 FRA10AC1 FRMD3 FRYL FSTL4 FTH1 FUBP1 FUS FUT8 FXR1 FYRD1 G0S2 G3BP1 G6PD GALM GALNT10 GALNT2 GALT GAMT GANAB GAPVD1 GATAD2A GBA2 GBP5 GET3 GFM1 GFM2 GID8 GKAP1 GLCCI1 GLO1 GLT8D1 GMCL1 GMPR2 GNGT2 GNL2 GNPAT GOLGA4 GOLGA5 GOLGB1 GOSR1 GOSR2 GPCPD1 GPD1L GPN3 GPR137 GPR137B GRAMD1A GRTP1 GSR GSS GSTT1 GTF2A1 GTF2F2 GTF2H1 GTF2I GTF3C5 GUSB HACD3 HACL1 HAGH HARS1 HAUS4 HDAC2 HDAC5 HDAC8 HDAC9 HENMT1 HERC4 HERC6 HEXA HEXIM2 HGD HGS HGSNAT HIBADH HIF1A HIPK3 HMGCL HMGCS1 HMGN5 HMGXB4 HNRNPH1 HNRNPLL HPF1 HPRT1 HPS1 HSD17B10 HSD17B3 HSD17B4 HSH2D HSPA4 HSPH1 HTRA2 HUS1 IARS2 ICE1 ICE2 IFI44 IFI44L IFNAR1 IFT88 IGF2BP2 ING5 INO80C INPP4B INPP5D INTS10 INTS12 INTS13 INTS8 IPO5 IQGAP1 IRAK4 IRX3 ISG20 ISOC1 ISY1 ITGA5 ITGAE ITGAL ITGAX ITGB1BP1 ITK ITPA ITPR2 IWS1 JAK2 JAK3 JARID2 JMJD1C JMJD8 KALRN KANSL3 KAT7 KCTD10 KDM3A KDM3B KDM5A KDM7A KIDINS220 KIF14 KIF20B KIF22 KIF3C KIN KLC1 KLHDC2 KLHL35 KLHL7 KLHL8 KLRB1 KLRC1 KLRG1 KMT2C KMT2E KMT5B KPNA1 KPNA3 KPNA5 KRABD5 KRR1 KTN1 L3MBTL1 L3MBTL2 LAIR2 LAMTOR3 LARP1 LARP7 LCMT1 LCOR LEF1 LGALS8 LGMN LGTN LIN54 LINS1 LIPH LMBR1 LNPEP LONP2 LOXHD1 LRBA LRRC37A3 LRRC57 LRRC8B LRRCC1 LRRK2 LTBP3 LTV1 LYAR LYRM1 LYST M1AP MACF1 MAD2L2 MADD MAGED1 MAGOH MAGOHB MALT1 MAN1A1 MAN2A1 MAN2A2 MANBA MAOB MAP3K1 MAP3K11 MAP4K2 MAP4K4 MAP7D1 MAPK13 MAPKAPK5 MARK2 MAT2A MBD1 MBD4 MBIP MBOAT2 MCFD2 MCM2 MCU MDP1 ME1 MED12L MED17 MED29 MED6 MEF2A MEIS1 MEST METAP1 METTL17 METTL5 MFSD6 MGST2 MIA3 MICALL2 MIER1 MIF4GD MINDY2 MINDY3 MINK1 MITF MKNK1 MLKL MLLT10 MLXIP MON2 MOSPD3 MPHOSPH10 MPL MPP7 MPV17 MRPL1 MRPL22 MRPL3 MRPL30 MRPL32 MRPL45 MRPL46 MRPL47 MRPL52 MRPL58 MRPS27 MRPS28 MRPS31 MRPS35 MRPS5 MRS2 MS4A1 MSRB2 MTCH1 MTCH2 MTERF3 MTF2 MTFR1L MTHFD1 MTMR10 MTMR2 MTREX MTRR MVP MXI1 MYCBP2 MYG1 MYLIP MYO5A MYOM1 MYOM2 NAA25 NAAA NAGPA NASP NBEA NBEAL1 NBN NCAPH2 NCBP2 NCBP3 NCKAP1 NCKIPSD NCOA7 NCOR1 NCR3 NDEL1 NDRG3 NDST1 NDUFA5 NDUFAF6 NDUFC1 NDUFS3 NDUFV1 NEDD1 NEK1 NELFB NF1 NFAT5 NFATC1 NFATC2IP NFATC3 NFKB1 NFKB2 NFU1 NFYC NHEJ1 NHLRC2 NIF3L1 NIFK NIPA1 NIPAL3 NLRP12 NMD3 NME4 NME7 NMNAT3 NMRAL1 NMT1 NNT NOAZFP NOP16 NPAT NPRL2 NQO2 NR3C1 NRAS NRBF2 NRDE2 NRIP1 NSMAF NSMCE1 NT5C2 NUB1 NUDT16L1 NUDT5 NUF2 NUP107 NUP210 NUP214 NUP42 OAS1 OCIAD2 ODF2L ODR4 OGA OPN3 ORC2 ORC3 ORC5 ORMDL3 OS9 OSBPL2 OSGEP OSTM1 P2RX5 PAAF1 PACC1 PACS1 PAK1IP1 PAM PANK2 PAOX PAPOLA PAPOLG PAPSS1 PAPSS2 PARD3 PARL PARP11 PARP14 PARP4 PARP6 PARP8 PARP9 PBLD PBRM1 PBX3 PCED1B PCF11 PCID2 PCM1 PCNA PCNT PCYT1A PCYT1B PDCD10 PDE2A PDE4B PDHA1 PDLIM5 PDS5A PDS5B PDXDC1 PEAR1 PEF1 PELI2 PEX1 PFKL PFKP PGM1 PGM2L1 PHACTR2 PHAX PHF10 PHF20 PHF6 PHF7 PHGDH PHIP PHKG2 PHTF2 PHYKPL PI4KB PIAS4 PICALM PIGB PIGF PIGK PIGP PIGT PIK3C3 PIK3CD PIK3R5 PIKFYVE PIM3 PINK1 PJA2 PKHD1L1 PKN1 PLAUR PLCG2 PLEKHA1 PLEKHA2 PLEKHG1 PLIN2 PLOD2 PLPBP PLSCR3 PMVK PNISR PNN PNO1 PNPT1 POGK POLK POLL POLR1F POLR2B POLR2H POLR3C PPID PPM1B PPP1R12A PPP1R35 PPP1R7 PPP2R5A PPP3CC PPP3R1 PPP4R1 PPP4R3A PPP6R3 PPT2 PQBP1 PRDM2 PRDM4 PRDX4 PREB PRELID2 PREX1 PRKAA1 PRKAG1 PRKCH PRKCI PRKCQ PRKCSH PRKG1 PRKX PRMT5 PRPF18 PRPF3 PRPF40A PRPF8 PRPS2 PRPSAP2 PSEN1 PSMA1 PSMA4 PSMB6 PSMC3 PSMD1 PSMD13 PSMD3 PSME3 PSME4 PTBP3 PTCD3 PTDSS1 PTEN PTGDS PTGR2 PTK2 PTK7 PTMA PTP4A2 PTPMT1 PTPN1 PTPN18 PTPN4 PTPRJ PTRHD1 PUM1 PWP1 PXDC1 PXK PYHIN1 PYM1 QKI QRSL1 QSOX1 QTMAN R3HDM1 RAB22A RAB24 RAB29 RAB30 RAB31 RAB3GAP1 RAB8B RABGAP1L RABGEF1 RABGGTB RAD23A RAD50 RAD51C RALB RALBP1 RALGPS2 RANBP9 RANGAP1 RAPGEF2 RARS1 RARS2 RASA1 RASA2 RASSF1 RB1 RBBP6 RBBP8 RBM23 RBM25 RBM27 RBM33 RBM34 RBM48 RBM6 RBPJ RC3H2 REEP3 RELL2 REPS2 RESF1 RETREG1 REX1BD RFC2 RFESD RHBDD1 RHBDD2 RHCE RIOK1 RIPK2 RMND5A RMND5B RNF125 RNF149 RNF19B RNF213 RNF24 RNF25 RNF8 RNH1 ROCK2 ROGDI RORA RP9 RPAP2 RPAP3 RPF1 RPIA RPL14 RPL35A RPRD1A RPRD2 RPS6KA3 RPS6KB2 RRP36 RSBN1L RSF1 RSPRY1 RSRP1 RTCA RTCB RUVBL1 RUVBL2 RWDD3 SACM1L SAFB SAMD3 SANBR SAR1B SART3 SBNO1 SC5D SCAF4 SCAMP1 SCAMP3 SCCPDH SCFD1 SCP2 SCRN2 SDCCAG8 SDHC SEC14L5 SEC22B SEC23A SEC23B SEC23IP SEC24B SEC24D SEC63 SECISBP2 SENP2 SENP6 SENP7 SERGEF SERPINA1 SERPINE2 SETD2 SETD3 SETX SF1 SF3B3 SFI1 SFXN3 SGF29 SH2B3 SH2D1B SH3GLB2 SH3TC2 SIDT1 SIGIRR SIGLEC10 SIGLEC12 SIGLEC7 SIRT3 SIRT5 SIRT7 SLA2 SLAIN2 SLAMF6 SLAMF7 SLC17A5 SLC22A23 SLC25A13 SLC25A15 SLC25A36 SLC2A11 SLC2A8 SLC30A5 SLC35B1 SLC35G1 SLC35H1 SLC37A1 SLC38A1 SLC38A2 SLC38A6 SLC4A1AP SLC66A3 SLC6A6 SLC8A3 SLC9A9 SLC9D1 SLFN14 SLFN5 SLTM SMAD1 SMAP1 SMARCA4 SMARCA5 SMARCC1 SMARCC2 SMARCD2 SMC3 SMC6 SMCHD1 SMIM11 SMIM19 SMNDC1 SMTN SMYD3 SNAPC3 SNRNP27 SNRNP40 SNRNP70 SNUPN SNX13 SNX14 SNX4 SORL1 SOS2 SP140L SPATA1 SPATS2 SPECC1L SPG11 SPIDR SPIRE1 SPSB3 SPTAN1 SRC SREBF2 SREK1IP1 SRRM2 SS18 SSH1 SSH2 ST3GAL1 ST3GAL4 ST3GAL6 ST7L ST8SIA4 ST8SIA6 STAM STAMBP STARD3 STARD3NL STAT3 STAT4 STAT5B STAU1 STIM1 STK10 STK38 STK38L STK4 STN1 STRN3 STT3A STX17 STXBP5 STYXL1 SUCO SUGT1 SUMF2 SUPT20H SUPT6H SURF1 SVIL SWI5 SYNE1 SYNE2 SYNRG SYTL1 TAF11 TAF15 TAF2 TAF6 TAL1 TANGO2 TARBP1 TARDBP TARS3 TASOR TASOR2 TBC1D13 TBC1D17 TBC1D23 TBC1D25 TBC1D5 TBC1D7 TBC1D8 TBCD TBL1XR1 TBXAS1 TC2N TCERG1 TCF25 TCF4 TCL1A TCTN3 TDP2 TEP1 TESC TESPA1 TFAM TFIP11 TGS1 THEM4 THOC1 THOC2 THOC6 TIAL1 TIMM50 TIMMDC1 TINF2 TLE4 TM2D1 TM2D3 TM7SF3 TMC6 TMC8 TMCO1 TMED1 TMEM11 TMEM126B TMEM128 TMEM131L TMEM134 TMEM14C TMEM165 TMEM184C TMEM209 TMEM243 TMEM259 TMEM45A TMEM63A TMEM71 TMEM87A TMPO TNFRSF14 TNIK TNIP2 TNS3 TOM1L1 TOMM6 TOMM70 TOP2A TOP2B TOPBP1 TOR1A TP53BP2 TPD52 TPM1 TPM3 TPMT TPP2 TRABD TRABD2A TRAP1 TRAPPC11 TRAPPC2L TRAPPC6B TRIM13 TRIM28 TRIM38 TRIM4 TRIP12 TRIP4 TRIQK TRMT11 TRMT2B TRNT1 TRPV2 TSC22D4 TSEN34 TSPAN32 TSPAN5 TSPAN9 TTC13 TTC19 TTC39B TTLL3 TUBGCP4 TUSC2 TUT7 TWSG1 TXK TXNDC11 TYK2 U2AF1L4 UBA3 UBA5 UBAC2 UBAP1 UBAP2L UBASH3B UBE2J2 UBE3B UBE4A UBQLN1 UBR2 UBR5 UBTF UBXN6 UCHL5 UHMK1 UHRF2 UNC45A UPF1 UPF3A UPF3B UQCC2 USE1 USF3 USO1 USP11 USP14 USP16 USP20 USP24 USP25 USP32 USP34 USP37 USP4 USP7 USP8 USP9X USP9Y UTP4 UTP6 UTRN VAPA VAV1 VHL VPS11 VPS13A VPS13C VPS35L VPS36 VPS37A VPS41 VPS45 VRK1 VRK3 VWF WASF3 WASHC4 WBP11 WBP4 WDFY1 WDR11 WDR13 WDR19 WDR26 WDR3 WDR41 WDR43 WDR45B WDR48 WIPI2 WNT11 WRAP73 WTAP WWC3 WWP1 XPNPEP1 XPO7 XPOT XRN1 XRN2 XYLT2 YAF2 YBEY YDJC YTHDC2 ZC3H13 ZC3H6 ZCCHC7 ZCWPW1 ZDHHC12 ZDHHC2 ZFC3H1 ZMAT3 ZMPSTE24 ZMYM2 ZNF106 ZNF148 ZNF398 ZNF410 ZNF438 ZNF451 ZNF511 ZNF599 ZNF622 ZNF638 ZNF655 ZNF672 ZNF688 ZNF880 ZNRF2 ZWILCH

Column: Table1.xlsx-Sheet1-Unnamed_1
Caption: Click here for additional data file
Genes (1498): AAGAB AAMDC AAMP AASDH ABCA3 ABCA7 ABCB6 ABCC3 ACAT1 ACAT2 ACCS ACCSL ACD ACOT13 ACOT9 ACSL3 ACSL4 ACTA2 ACTL6A ACTR1A ACTR6 ACYP2 ADA ADAM17 ADAM28 ADAT2 ADGRE1 ADHFE1 ADPGK ADPRM AFAP1 AFDN AFG3L2 AGBL3 AGO2 AGPS AHCYL1 AIM2 AIP AK5 AKAP10 AKAP13 ALDH2 ALDOA ALKAL2 ALYREF AMIGO2 ANAPC11 ANAPC4 ANK1 ANKH ANKHD1 ANKRD11 ANKRD17 ANTKMT AOAH AOPEP AP1G1 AP2B1 AP3B1 AP3M1 AP5S1 APAF1 APBB1IP APEX1 APH1B APIP APLF APLP2 APOBEC3F APPL2 ARAF ARAP2 ARF6 ARFGAP2 ARHGAP15 ARHGAP25 ARHGEF3 ARID4A ARID4B ARIH2 ARL6IP4 ARMC1 ARMC3 ARNT ARPC1A ARRDC1 ARRDC4 ARSA ARV1 ASCC2 ASGR1 ASH2L ASPH ASRGL1 ASTE1 ATE1 ATF1 ATG101 ATG13 ATG4A ATG4C ATG5 ATG7 ATG9A ATIC ATM ATOSB ATP11B ATP13A4 ATP2C1 ATP9B ATRAID ATXN3 AURKAIP1 BABAM2 BAZ1B BBOF1 BCAP31 BCCIP BCKDHA BCKDK BCLAF1 BEND7 BEST3 BET1L BIRC6 BIVM BKGD BLNK BLOC1S5 BLTP1 BMP2K BOD1L1 BORCS7 BRD2 BRD4 BRD8 BRIX1 BRWD1 BSCL2 BTG3 BTLA BTN3A2 BTRC BUD13 BZW2 C1orf162 C1orf35 C1orf52 C21orf58 C2CD2L C2orf68 C4orf36 CA13 CAAP1 CACUL1 CALD1 CALHM2 CAMK1 CAMLG CAMTA2 CAND1 CAPN2 CAPN7 CAPRIN1 CARD8 CARS1 CARS2 CASP3 CASP8 CASP8AP2 CASP9 CBFB CBL CBR4 CBX5 CCAR1 CCDC107 CCDC14 CCDC146 CCDC159 CCDC18 CCDC186 CCDC32 CCDC88A CCDC91 CCDC92 CCNH CCNJL CCNK CCR7 CCS CD163 CD19 CD1C CD244 CD247 CD2AP CD4 CD40 CD46 CD72 CD96 CDA CDC26 CDC27 CDC37L1 CDC40 CDC42BPA CDC5L CDK16 CDK17 CDK5RAP2 CDK9 CDKL1 CDKN3 CEBPZ CELF1 CENPE CENPK CENPT CEP104 CEP112 CEP120 CEP128 CEP170 CEP192 CEP41 CEP78 CEP83 CEP85L CEP97 CEPT1 CFAP36 CFAP68 CFLAR CGAS CGRRF1 CHD1 CHD2 CHD4 CHFR CHKB CHMP2B CHMP4B CHMP4C CHORDC1 CHRAC1 CHRNA2 CHTOP CHURC1-FNTB CIDEB CKAP2 CLCN4 CLCN7 CLEC4A CLEC4E CLIC3 CLIP2 CLK4 CLN3 CLN8 CLSTN3 CLTC CMBL CMTM1 CNBP CNOT1 CNOT2 CNPPD1 CNTRL COA1 COA6 COG5 COMMD10 COP1 COPB2 COPG1 COPS2 COPS5 COPS7A COPZ2 COQ2 COQ4 COQ5 COX7A2 CP CPEB2 CPEB4 CPNE3 CPNE5 CPSF2 CPSF6 CR2 CREB1 CREBBP CREM CRYBG1 CRYL1 CRYZ CRYZL1 CSE1L CSK CSNK1D CSNK1G2 CSRP1 CSTPP1 CTBP1 CTBS CTNNBL1 CTNND1 CTNS CTSC CUL1 CUL2 CUL4A CUL4B CUTC CUX1 CWF19L1 CXCL8 CXXC1 CYBB CYBC1 CYP20A1 DARS1 DCAF5 DCAF6 DCAF7 DCAKD DCP2 DCTN4 DCTN6 DDB1 DDB2 DDRGK1 DDX1 DDX10 DDX17 DDX21 DDX39A DDX41 DDX47 DDX50 DDX60 DEDD2 DELE1 DEMA1 DENND1C DENND3 DENND4A DENND4C DENND5A DERL1 DESI1 DGCR2 DGKG DHRS1 DHRS4L2 DHX15 DHX29 DHX36 DHX9 DIAPH2 DICER1 DIMT1 DIS3L DNAJA2 DNAJB12 DNAJB6 DNAJC1 DNAJC10 DNAJC2 DNAJC21 DNAJC3 DNAJC6 DNM2 DNMT1 DOCK10 DOCK2 DOK6 DPAGT1 DPF2 DPH3 DPH6 DPP7 DPP8 DPY19L1 DRAM2 DRC8 DRG1 DTD1 DTNBP1 DUS1L DYM DYNC1I2 DYNC1LI1 E2F3 EAF2 EBNA1BP2 EBP ECHDC1 ECPAS EDEM2 EEIG1 EFHC1 EFHC2 EFR3A EFTUD2 EHBP1 EHMT1 EIF2AK2 EIF2AK4 EIF2B1 EIF2B5 EIF2D EIF3E EIF4A2 EIF4G1 EIF4G3 EIF5B ELAVL1 ELMO1 ELMO2 ELOC ELP2 ELP5 ELP6 EMC8 EMG1 EML4 EMSY ENO2 ENTPD5 EPB41 EPDR1 EPHX2 EPRS1 EPS15 EPS15L1 ERAP2 ERCC3 ERCC5 ERCC6 ERICH1 ERLEC1 ERMARD ERO1A ESF1 ESYT1 ESYT2 ETF1 ETFDH ETHE1 EVA1C EVI2A EVI5 EXOC7 EXOSC10 EXT2 F5 FADS1 FAM20B FAM216A FAM228B FAM24B FAM3A FANCL FARSB FASTK FASTKD2 FBH1 FBXO11 FBXO21 FBXO38 FBXO48 FBXW7 FCGR2A FCHO1 FCHSD2 FIG4 FKBP15 FMC1 FMO5 FMR1 FNBP4 FOCAD FOS FOXN3 FOXP1 FRA10AC1 FRMD3 FRYL FSTL4 FTH1 FUBP1 FUS FUT8 FXR1 FYRD1 G0S2 G3BP1 G6PD GALM GALNT10 GALNT2 GALT GAMT GANAB GAPVD1 GATAD2A GBA2 GBP5 GET3 GFM1 GFM2 GID8 GKAP1 GLCCI1 GLO1 GLT8D1 GMCL1 GMPR2 GNGT2 GNL2 GNPAT GOLGA4 GOLGA5 GOLGB1 GOSR1 GOSR2 GPCPD1 GPD1L GPN3 GPR137 GPR137B GRTP1 GSR GSS GTF2A1 GTF2F2 GTF2H1 GTF3C5 GUSB H2AC11 HACD3 HACL1 HAGH HARS1 HAUS4 HDAC2 HDAC5 HDAC8 HDAC9 HDGFL2 HENMT1 HERC4 HERC6 HEXA HEXIM2 HGD HGS HGSNAT HIBADH HIF1A HIPK3 HMGCL HMGCS1 HMGN5 HMGXB4 HNRNPH1 HNRNPLL HPF1 HPRT1 HPS1 HSD17B10 HSD17B3 HSD17B4 HSH2D HSPA4 HSPH1 HTRA2 HUS1 IARS2 ICE1 ICE2 IFI44 IFI44L IFNAR1 IFT88 IGF2BP2 ING5 INO80C INPP4B INPP5D INTS10 INTS12 INTS13 INTS8 IPO5 IQGAP1 IRAK4 IRX3 ISG20 ISOC1 ISY1 ITGA5 ITGAE ITGAL ITGAX ITGB1BP1 ITK ITPA ITPR2 IWS1 JAK2 JAK3 JARID2 JMJD1C JMJD8 KALRN KANSL3 KAT7 KCTD10 KDM3A KDM3B KDM5A KDM7A KIDINS220 KIF14 KIF20B KIF22 KIF3C KIN KLC1 KLHDC2 KLHL35 KLHL7 KLHL8 KLRB1 KLRC1 KLRG1 KMT2C KMT2E KMT5B KPNA1 KPNA3 KPNA5 KRABD5 KRR1 KTN1 L3MBTL1 L3MBTL2 LAIR2 LAMTOR3 LARP1 LARP7 LCMT1 LCOR LEF1 LGALS8 LGMN LIN54 LINS1 LIPH LMBR1 LNPEP LONP2 LOXHD1 LRBA LRRC37A3 LRRC57 LRRC8B LRRCC1 LRRK2 LTBP3 LTV1 LYAR LYRM1 LYST M1AP MACF1 MAD2L2 MADD MAGED1 MAGOH MAGOHB MALT1 MAN1A1 MAN2A1 MAN2A2 MANBA MAOB MAP3K1 MAP3K11 MAP4K2 MAP4K4 MAP7D1 MAPK13 MAPKAPK5 MARCHF6 MARCHF7 MARK2 MAT2A MBD1 MBD4 MBIP MBOAT2 MCFD2 MCM2 MCU MDP1 ME1 MED12L MED17 MED29 MED6 MEF2A MEIS1 MEST METAP1 METTL17 METTL5 MFSD6 MGST2 MIA3 MICALL2 MIER1 MIF4GD MINDY2 MINDY3 MINK1 MITF MKNK1 MLKL MLLT10 MLXIP MON2 MOSPD3 MPHOSPH10 MPL MPP7 MPV17 MRPL1 MRPL22 MRPL3 MRPL30 MRPL32 MRPL47 MRPL52 MRPL58 MRPS27 MRPS28 MRPS31 MRPS35 MRPS5 MRS2 MS4A1 MSRB2 MTCH1 MTCH2 MTERF3 MTF2 MTFR1L MTHFD1 MTMR10 MTMR2 MTREX MTRR MVP MXI1 MYCBP2 MYG1 MYLIP MYO5A MYOM1 MYOM2 NAA25 NAAA NAGPA NASP NBEA NBEAL1 NBN NCAPH2 NCBP2 NCBP3 NCKAP1 NCKIPSD NCOA7 NCOR1 NCR3 NDEL1 NDRG3 NDST1 NDUFA5 NDUFAF6 NDUFC1 NDUFS3 NDUFV1 NEDD1 NEK1 NELFB NF1 NFAT5 NFATC1 NFATC2IP NFATC3 NFKB1 NFKB2 NFU1 NFYC NHEJ1 NHLRC2 NIF3L1 NIFK NIPA1 NIPAL3 NLRP1 NLRP12 NMD3 NME4 NME7 NMNAT3 NMRAL1 NMT1 NNT NOAZFP NOP16 NPAT NPRL2 NQO2 NR3C1 NRAS NRBF2 NRDE2 NRIP1 NSMAF NSMCE1 NT5C2 NUB1 NUDT16L1 NUDT5 NUF2 NUP107 NUP210 NUP214 NUP42 OAS1 OCIAD2 ODF2L ODR4 OGA OPN3 ORC2 ORC3 ORC5 ORMDL3 OS9 OSBPL2 OSGEP OSTM1 P2RX5 PAAF1 PACC1 PACS1 PAK1IP1 PALS2 PAM PANK2 PAOX PAPOLA PAPOLG PAPSS1 PAPSS2 PARD3 PARL PARP11 PARP14 PARP4 PARP6 PARP8 PARP9 PBLD PBRM1 PBX3 PCED1B PCF11 PCID2 PCM1 PCNA PCNT PCYT1A PCYT1B PDCD10 PDE2A PDE4B PDHA1 PDLIM5 PDS5A PDS5B PDXDC1 PEAR1 PEF1 PELI2 PEX1 PFKL PFKP PGM1 PGM2L1 PHACTR2 PHAX PHF10 PHF20 PHF6 PHF7 PHGDH PHIP PHKG2 PHTF2 PHYKPL PI4KB PIAS4 PICALM PIGB PIGF PIGK PIGP PIGT PIK3C3 PIK3CD PIK3R5 PIKFYVE PIM3 PINK1 PJA2 PKHD1L1 PKN1 PLAUR PLCG2 PLEKHA1 PLEKHA2 PLEKHG1 PLIN2 PLOD2 PLPBP PLSCR3 PMVK PNISR PNN PNO1 PNPT1 POGK POLK POLL POLR1F POLR2B POLR2H POLR3C PPID PPM1B PPP1R12A PPP1R35 PPP1R7 PPP2R5A PPP3CC PPP3R1 PPP4R1 PPP4R3A PPP6R3 PPT2 PQBP1 PRDM2 PRDM4 PRDX4 PREB PRELID2 PREX1 PRKAA1 PRKAG1 PRKCH PRKCI PRKCQ PRKCSH PRKG1 PRKX PRMT5 PRPF18 PRPF3 PRPF40A PRPF8 PRPS2 PRPSAP2 PSEN1 PSMA1 PSMA4 PSMB6 PSMC3 PSMD1 PSMD13 PSMD3 PSME3 PSME4 PTBP3 PTCD3 PTDSS1 PTEN PTGDS PTGES3L-AARSD1 PTGR2 PTK2 PTK7 PTMA PTP4A2 PTPMT1 PTPN1 PTPN18 PTPN4 PTPRJ PTRHD1 PUM1 PWP1 PXDC1 PXK PYHIN1 PYM1 QKI QRSL1 QSOX1 QTMAN R3HDM1 RAB22A RAB24 RAB29 RAB30 RAB31 RAB3GAP1 RAB8B RABGAP1L RABGEF1 RABGGTB RAD23A RAD50 RAD51C RALB RALBP1 RALGPS2 RANBP9 RANGAP1 RAPGEF2 RARS1 RARS2 RASA1 RASA2 RASSF1 RB1 RBBP6 RBBP8 RBM23 RBM25 RBM27 RBM33 RBM34 RBM48 RBM6 RBPJ RC3H2 REEP3 RELL2 REPS2 RESF1 RETREG1 REX1BD RFC2 RFESD RHBDD1 RHBDD2 RHCE RIOK1 RIPK2 RMND5A RMND5B RNF125 RNF149 RNF19B RNF213 RNF24 RNF25 RNF8 RNH1 ROCK2 ROGDI RORA RP9 RPAP2 RPAP3 RPF1 RPIA RPL14 RPL35A RPRD1A RPRD2 RPS6KA3 RPS6KB2 RRP36 RSBN1L RSF1 RSPRY1 RSRP1 RTCA RTCB RUVBL1 RUVBL2 RWDD3 SACM1L SAFB SAMD3 SANBR SAR1B SART3 SBNO1 SC5D SCAF4 SCAMP1 SCAMP3 SCCPDH SCFD1 SCP2 SCRN2 SDCCAG8 SDHC SEC14L5 SEC23A SEC23B SEC23IP SEC24B SEC24D SEC63 SECISBP2 SENP2 SENP6 SENP7 SEPTIN4 SERGEF SERPINA1 SERPINE2 SETD2 SETD3 SETX SF1 SF3B3 SFI1 SFXN3 SGF29 SH2B3 SH2D1B SH3GLB2 SH3TC2 SIDT1 SIGIRR SIGLEC10 SIGLEC7 SIRT3 SIRT5 SIRT7 SLA2 SLAIN2 SLAMF6 SLAMF7 SLC17A5 SLC22A23 SLC25A13 SLC25A15 SLC25A36 SLC2A11 SLC2A8 SLC30A5 SLC35B1 SLC35G1 SLC35H1 SLC37A1 SLC38A1 SLC38A2 SLC38A6 SLC4A1AP SLC66A3 SLC6A6 SLC8A3 SLC9A9 SLC9D1 SLFN14 SLFN5 SLTM SMAD1 SMAP1 SMARCA4 SMARCA5 SMARCC1 SMARCC2 SMARCD2 SMC3 SMC6 SMIM11 SMIM19 SMNDC1 SMTN SMYD3 SNAPC3 SNRNP27 SNRNP40 SNRNP70 SNUPN SNX13 SNX14 SNX4 SORL1 SOS2 SP140L SPATA1 SPATS2 SPECC1L SPG11 SPIDR SPIRE1 SPSB3 SPTAN1 SRC SREBF2 SREK1IP1 SRRM2 SS18 SSH1 SSH2 ST3GAL1 ST3GAL4 ST3GAL6 ST7L ST8SIA4 ST8SIA6 STAM STAMBP STARD3 STARD3NL STAT3 STAT4 STAT5B STAU1 STIM1 STK10 STK38 STK38L STK4 STN1 STRN3 STT3A STX17 STXBP5 STYXL1 SUCO SUGT1 SUMF2 SUPT20H SUPT6H SURF1 SVIL SWI5 SYNE1 SYNE2 SYTL1 TAF11 TAF2 TAF6 TAFAZZIN TAL1 TANGO2 TARBP1 TARDBP TARS3 TASOR TASOR2 TBC1D13 TBC1D17 TBC1D23 TBC1D25 TBC1D5 TBC1D8 TBCD TBL1XR1 TBXAS1 TC2N TCERG1 TCF25 TCF4 TCL1A TCTN3 TDP2 TEP1 TESC TESPA1 TFAM TFIP11 TGS1 THEM4 THOC1 THOC2 THOC6 TIAL1 TIMM50 TIMMDC1 TINF2 TLE4 TM2D1 TM2D3 TM7SF3 TMC6 TMC8 TMCO1 TMED1 TMEM11 TMEM126B TMEM128 TMEM131L TMEM134 TMEM14C TMEM165 TMEM184C TMEM209 TMEM243 TMEM259 TMEM45A TMEM63A TMEM71 TMEM87A TMPO TNFRSF14 TNIK TNIP2 TNS3 TOM1L1 TOMM6 TOMM70 TOP2A TOP2B TOPBP1 TOR1A TP53BP2 TPD52 TPM1 TPM3 TPMT TPP2 TRABD TRABD2A TRAP1 TRAPPC11 TRAPPC2L TRAPPC6B TRIM13 TRIM28 TRIM38 TRIM4 TRIP12 TRIP4 TRIQK TRMT11 TRMT2B TRNT1 TRPV2 TSC22D4 TSEN34 TSPAN32 TSPAN5 TSPAN9 TTC13 TTC19 TTC39B TTLL3 TUBGCP4 TUSC2 TUT7 TWSG1 TXK TXNDC11 TYK2 U2AF1L4 UBA3 UBA5 UBAC2 UBAP1 UBAP2L UBASH3B UBE2J2 UBE3B UBE4A UBQLN1 UBR2 UBR5 UBTF UBXN6 UCHL5 UHMK1 UHRF2 UNC45A UPF1 UPF3A UPF3B UQCC2 USE1 USF3 USO1 USP11 USP14 USP16 USP20 USP24 USP25 USP32 USP34 USP37 USP4 USP7 USP8 USP9X USP9Y UTP4 UTP6 UTRN VAPA VAV1 VHL VPS11 VPS13A VPS13C VPS35L VPS36 VPS37A VPS41 VPS45 VRK1 VRK3 VWF WASF3 WASHC4 WBP11 WBP4 WDFY1 WDR11 WDR13 WDR19 WDR26 WDR3 WDR41 WDR43 WDR45B WDR48 WIPI2 WNT11 WRAP73 WTAP WWC3 WWP1 XPNPEP1 XPO7 XPOT XRN1 XRN2 XYLT2 YAF2 YBEY YDJC YTHDC2 ZC3H13 ZC3H6 ZCCHC7 ZCWPW1 ZDHHC12 ZDHHC2 ZFC3H1 ZMAT3 ZMPSTE24 ZMYM2 ZNF106 ZNF148 ZNF398 ZNF410 ZNF438 ZNF451 ZNF511 ZNF599 ZNF622 ZNF638 ZNF655 ZNF672 ZNF688 ZNF880 ZNRF2 ZWILCH

Column: fgene-12-769804.nxml--Gene; fgene-12-769804.nxml--Ensembl_ID
Caption: significance level of q < 0.05. The top 30 significant results are shown in **Table 2**  The top 30 significant results of the sQTL variants and the differential AS events affected by themENSG00000066455ENSG00000205126ENSG00000169189ENSG00000114520ENSG00000105229ENSG00000141295ENSG00000167978ENSG00000198355ENSG00000066044ENSG00000123908ENSG00000114374ENSG00000138172ENSG00000015532
Genes (13): ACCSL AGO2 CALHM2 ELAVL1 GOLGA5 NSMCE1 PIAS4 PIM3 SCRN2 SNX4 SRRM2 USP9Y XYLT2
